Paper: PMC12313614
Gene lists read by software from the paper's tables and supplementary files (Rummagene). Names were converted to human gene symbols, whatever the organism studied; row order is not kept.

Column: DataSheet1.csv--x
Genes (303): HLCS, PPCS, QRSL1, VARS2, NFS1, SLC25A13, HSPD1, YME1L1, NDUFS2, COX4I1, HPDL, TXN2, PET117, PNPT1, BOLA3, ISCU, DTYMK, NDUFA10, COA8, NDUFS4, OGDH, POLG, C1QBP, UQCRB, NARS2, LIAS, MTFMT, SUCLA2, TIMM50, PDSS2, NDUFAF5, LDHB, COX10, LIPT2, BCKDHA, NDUFS8, LYRM4, PDHA1, PHKB, TANGO2, NGLY1, ATPAF2, LRPPRC, GTPBP3, YARS1, MPC1, NDUFA8, AMPD1, LDHA, ALDH6A1, IBA57, RRM2B, SDHB, AGK, ACAT2, NDUFC2, SERAC1, TAFAZZIN, FOXRED1, COXFA4, MTO1, NDUFAF2, PC, BCKDHB, COQ8A, FBP1, MDH2, DLAT, NDUFA6, LYRM7, HADHB, GATD1, PNKD, COX8A, MT-CO1, GFER, FARS2, COX16, SCO1, GYS2, HSD17B10, PCCB, TIMM22, TARS2, NDUFAF8, HTRA2, LDHD, RARS2, TP53, CYC1, LONP1, LARS1, NDUFB9, PDHB, MT-ND1, GATC, NADK2, DARS2, ECHS1, FBXL4, MT-ND4, LIG3, NDUFAF6, MPV17, TK2, ATP5F1D, GOT2, MT-ATP8, TMEM126B, MT-CO2, NDUFA11, SLC25A12, POLRMT, DNM1L, CLPB, USP18, GATM, SLC25A19, GFM1, COX15, SDHD, NDUFAF4, AARS2, PMPCA, MLYCD, NUBPL, SLC25A21, WARS2, UQCRH, NDUFB7, COQ9, AMPD3, DNAJC19, HADHA, NDUFB8, SLC25A10, COX6A2, TRMT5, HIF1A, UQCC2, NDUFB3, CYP27A1, BCS1L, PRSS12, CRAT, SYNJ1, SARS2, MRPS7, STAT2, MT-ND6, COX11, HS6ST2, HAGH, SQOR, TWNK, PLPBP, TIGAR, TKFC, MT-ND5, GLRX5, PPM1B, RNASEH1, NAXD, MICOS13, NDUFA1, ATP5MK, NDUFA9, NDUFV1, UQCRFS1, ACTN3, RYR1, IFT56, NDUFA13, UQCRC2, SUCLG1, SLC25A4, MRPS14, YARS2, PDHX, NDUFB11, LDHAL6B, LETM1, CHCHD10, TIMMDC1, FH, CDK5, COQ2, AMPD2, HADH, MRPL3, COX5A, HMGCL, SLC25A26, MT-CO3, PET100, TRMT10C, LDHAL6A, TPK1, RMND1, NDUFAF1, PREPL, TSFM, PDP1, POLG2, SLC52A1, SLC37A4, ATP5F1A, TRNT1, PARK7, COQ4, CAMKMT, PHKG2, SFXN4, PHKA2, COX6B1, G6PC1, ATP5F1E, SCO2, NDUFA12, PNPLA8, EARS2, HIBCH, GATB, PER2, MRPS34, NDUFV2, ADAMTS13, SURF1, SDHA, MT-ND2, LIPT1, SLC31A1, TMEM70, UQCRQ, NDUFB10, MT-ND3, TRMU, PITRM1, PYGL, ACAT1, COX14, NAXE, NDUFS1, MRPS16, MT-ATP6, TUFM, SLC3A1, PDSS1, KARS1, AIFM1, SLC25A42, FDX2, GFM2, MRPL12, NFU1, RARS1, MARS1, ACAD9, UQCC3, PCCA, PCK1, NSUN3, NDUFS7, TYMP, CA5A, SLC7A7, OCRL, ATPAF1, LDHC, ATAD3A, LARS2, MIPEP, MRPS28, ALDOB, NDUFS3, MRPS22, ELAC2, MRS2, PUS1, MRPL44, MTRFR, DGUOK, ALDH7A1, PFKFB2, PNPO, SOD1, MRPS2, UPB1, DLD, NDUFAF3, ETHE1, MECP2, DBT, PRORP, NDUFS6, MT-CYB, PMPCB, CARS2, SLC25A3, COA6, COX20, ISCA1, FASTKD2
